Paper: PMC7131892 (part 60 of 222)
Gene lists read by software from the paper's tables and supplementary files (Rummagene). Names were converted to human gene symbols, whatever the organism studied; row order is not kept.

Column: NIHMS1554664-supplement-Sup_DataSet_5.xlsx-GO_MS-Unnamed_174
Caption: top of the list by performing an incremental enrichment analysis (Methods, see Supplementary Data 4–**5**)  Supplementary Data 5 Gene ontologies of brain disorder risk genes based on cMAGMA
Genes (31): ACVR1, ADRA1B, C1QTNF12, CALM2, CBLB, CCL11, CELF6, CHRNA7, CIP2A, CKAP2, CLU, DLGAP1, DPM3, DUSP8, H2AC25, HES5, HOXB1, KIF21A, MED6, MYOCD, NDUFAF4, OPTN, PDE2A, PIK3CA, PRKG2, RBPJ, RPL23, RPL5, UBC, WNT4, ZNF217

Column: NIHMS1554664-supplement-Sup_DataSet_5.xlsx-GO_MS-Unnamed_175
Caption: top of the list by performing an incremental enrichment analysis (Methods, see Supplementary Data 4–**5**)  Supplementary Data 5 Gene ontologies of brain disorder risk genes based on cMAGMA
Genes (31): ADCYAP1, ATG4C, BMP2K, CALR, CDK7, CLSTN1, DHX38, DUSP11, EFNA5, GAS2L3, KCNE3, MAPKAPK3, MSX1, MTHFD1L, MYOG, NOCT, NT5C1B, OVOL1, PCSK4, PLA2G1B, PLAU, PTF1A, PTK2B, RAB38, RAD9A, S100P, SETD2, SKOR1, SNX21, SPRY2, ZBTB14

Column: NIHMS1554664-supplement-Sup_DataSet_5.xlsx-GO_MS-Unnamed_176
Caption: top of the list by performing an incremental enrichment analysis (Methods, see Supplementary Data 4–**5**)  Supplementary Data 5 Gene ontologies of brain disorder risk genes based on cMAGMA
Genes (31): ADGRE5, ATP5F1E, BHLHE40, CCDC88A, CDKL2, DCP1B, FANCL, GATA6, GORAB, GPHN, HDAC2, ING2, INPP5J, KAT5, MAFB, MYO1D, NAPB, ODF2, PKHD1, PLA2G6, RAB22A, RAD23A, RAD51B, RBBP6, RITA1, SP3, TGFA, THNSL2, TRIM25, TXNL4B, YWHAZ

Column: NIHMS1554664-supplement-Sup_DataSet_5.xlsx-GO_MS-Unnamed_177
Caption: top of the list by performing an incremental enrichment analysis (Methods, see Supplementary Data 4–**5**)  Supplementary Data 5 Gene ontologies of brain disorder risk genes based on cMAGMA
Genes (30): ACVRL1, BRCA2, CDK5RAP2, DSTN, FASTKD3, GREB1L, H3C13, HNRNPK, KCNA3, KDM3A, KIAA1217, LRP1, MEIS2, NOL3, ONECUT3, PHOSPHO2, PPP1CC, PRKAG3, PRKRA, RAB17, RELA, RFX6, S1PR1, SGO2, SLC12A5, SPOP, SRC, STAT3, SYNPO, UPF2

Column: NIHMS1554664-supplement-Sup_DataSet_5.xlsx-GO_MS-Unnamed_178
Caption: top of the list by performing an incremental enrichment analysis (Methods, see Supplementary Data 4–**5**)  Supplementary Data 5 Gene ontologies of brain disorder risk genes based on cMAGMA
Genes (30): AARS2, APAF1, ARRB2, CHEK2, CPNE5, CTDSPL, DAG1, DUSP28, E2F6, EIF4A3, ESRRA, GAPVD1, H2BC21, KATNB1, KIF12, LPIN1, MAP3K12, MRPS26, MYADM, NABP1, NBAS, PLEK, PRKCE, RAB11B, RAP2A, RBBP6, SDC4, SMURF1, SOS1, SPICE1

Column: NIHMS1554664-supplement-Sup_DataSet_5.xlsx-GO_MS-Unnamed_179
Caption: top of the list by performing an incremental enrichment analysis (Methods, see Supplementary Data 4–**5**)  Supplementary Data 5 Gene ontologies of brain disorder risk genes based on cMAGMA
Genes (31): ATF2, ATF5, CHD5, DMAC2L, DTX1, DUSP29, EBF2, FBXO45, GEMIN7, GLOD4, H1-10, INSM1, IRS2, ITLN1, KIFC3, KLC1, KLC4, NCEH1, NRN1, P2RY6, PLK3, PRKD1, RBM46, RDH10, RPL5, SKOR2, SOD1, SPDYA, STX16, TM9SF2, ULK3

Column: NIHMS1554664-supplement-Sup_DataSet_5.xlsx-GO_MS-Unnamed_180
Caption: top of the list by performing an incremental enrichment analysis (Methods, see Supplementary Data 4–**5**)  Supplementary Data 5 Gene ontologies of brain disorder risk genes based on cMAGMA
Genes (31): AHNAK, AKT1, BECN1, BOLL, BRF1, C3AR1, CEBPD, CHRNA9, DRC4, ENOPH1, EREG, ERRFI1, EVPL, GGA3, HES3, KCNJ11, KIF13A, LIAS, MOSMO, MSTO1, MYLK3, NET1, NIPBL, PHF21A, PRCC, PTPRT, RGS2, RNF11, SIN3A, SLC2A4, UBA52

Column: NIHMS1554664-supplement-Sup_DataSet_5.xlsx-GO_MS-Unnamed_181
Caption: top of the list by performing an incremental enrichment analysis (Methods, see Supplementary Data 4–**5**)  Supplementary Data 5 Gene ontologies of brain disorder risk genes based on cMAGMA
Genes (31): ACVR2A, ALKBH7, AP5S1, ATG14, ATG7, BBS2, BOD1, CAV3, CEBPA, CHMP4C, CNIH2, EFNB2, GIPC1, HOXD12, KIF2B, LAMP1, LEFTY1, LIG4, MAD2L2, MINK1, NR1D2, PLK4, PRNP, PTPN1, RAD51D, SF3B4, SLC3A2, TAF5L, TSNAX, TUBB2A, ZFP36L2

Column: NIHMS1554664-supplement-Sup_DataSet_5.xlsx-GO_MS-Unnamed_182
Caption: top of the list by performing an incremental enrichment analysis (Methods, see Supplementary Data 4–**5**)  Supplementary Data 5 Gene ontologies of brain disorder risk genes based on cMAGMA
Genes (30): ATG4C, ATR, BCAS3, BMP4, CALB2, CCN1, CD2, CHRNA7, CTNNB1, FOSL1, GATA4, HOXB7, HSPA2, IGFBP3, KBTBD4, LAMP5, LCK, MAPK4, PAN3, PIM3, PPTC7, RAD21, RBBP6, RPL23, SLC51B, SMAD1, SMYD3, SNRNP200, STK11, TUBB2B

Column: NIHMS1554664-supplement-Sup_DataSet_5.xlsx-GO_MS-Unnamed_183
Caption: top of the list by performing an incremental enrichment analysis (Methods, see Supplementary Data 4–**5**)  Supplementary Data 5 Gene ontologies of brain disorder risk genes based on cMAGMA
Genes (29): BECN1, CCL11, DQX1, FOSL1, GRIN1, HOXA7, KIF14, KIRREL1, LHX9, MYH6, NAP1L1, NF2, NPAS2, NR2F1, NR5A1, NUMA1, OPA3, PELO, PSPH, RNF114, SIK1, SMARCA4, SOX9, SUN1, TBCD, UNC13B, VASN, VASP, ZNF541

Column: NIHMS1554664-supplement-Sup_DataSet_5.xlsx-GO_MS-Unnamed_184
Caption: top of the list by performing an incremental enrichment analysis (Methods, see Supplementary Data 4–**5**)  Supplementary Data 5 Gene ontologies of brain disorder risk genes based on cMAGMA
Genes (28): ADCY5, AKAP7, AKT1, ARNT, BAIAP2, BRDT, CARHSP1, CHP1, FLRT3, GRB2, HOXB9, HOXC11, KCND2, MFHAS1, MYPOP, NUSAP1, OPA1, PANK2, POLR2D, SEPTIN2, STYX, TMEM175, TNP1, TPGS1, TSPYL4, VIL1, WASHC5, WNT1

Column: NIHMS1554664-supplement-Sup_DataSet_5.xlsx-GO_MS-Unnamed_185
Caption: top of the list by performing an incremental enrichment analysis (Methods, see Supplementary Data 4–**5**)  Supplementary Data 5 Gene ontologies of brain disorder risk genes based on cMAGMA
Genes (29): ABRAXAS2, ATXN2L, BICD2, CNR1, FGF2, FIP1L1, FOXO3, HNRNPU, KIF23, LMTK3, LRRTM4, MGME1, MKKS, MRPS12, MYO1F, NUDT16, PLPPR1, PTMA, RIC8A, RIOX2, RPL23, RRAS, SDC4, SELENOT, SIX5, TICAM1, USP7, VASH2, XCR1

Column: NIHMS1554664-supplement-Sup_DataSet_5.xlsx-GO_MS-Unnamed_186
Caption: top of the list by performing an incremental enrichment analysis (Methods, see Supplementary Data 4–**5**)  Supplementary Data 5 Gene ontologies of brain disorder risk genes based on cMAGMA
Genes (29): ADAM15, AEBP2, BECN1, CAMK2G, CCND2, CCR9, CENPP, CEP57, FLRT1, GDF5, GRIN1, HAUS2, INSC, MAPT, NHLH2, PEX14, PLCG1, PLK4, PRKCA, PSMF1, RACK1, SPACA1, STEAP4, STXBP6, STYXL2, TADA3, THBD, TMOD2, ZMAT2

Column: NIHMS1554664-supplement-Sup_DataSet_5.xlsx-GO_MS-Unnamed_187
Caption: top of the list by performing an incremental enrichment analysis (Methods, see Supplementary Data 4–**5**)  Supplementary Data 5 Gene ontologies of brain disorder risk genes based on cMAGMA
Genes (29): AIF1L, B3GAT3, C1QTNF1, DYRK3, FIS1, FLRT1, FOXO3, FOXS1, FYB2, H3-5, HECTD3, IFI6, INPP5B, ITGB1BP1, JUNB, KCNA2, KIF2C, LARP1, LRRC49, MYO1B, NDEL1, RAB13, RSL1D1, SIAH1, SNAI1, TDG, TH, TTBK2, WTAP

Column: NIHMS1554664-supplement-Sup_DataSet_5.xlsx-GO_MS-Unnamed_188
Caption: top of the list by performing an incremental enrichment analysis (Methods, see Supplementary Data 4–**5**)  Supplementary Data 5 Gene ontologies of brain disorder risk genes based on cMAGMA
Genes (29): ATG14, CCNI, CD68, CDC42BPA, CHRNA7, CLN3, CNOT8, DUSP15, FBXL12, H2AX, LUC7L2, MAP1S, MAP2K2, MARF1, NCOA2, NECTIN3, NEK6, NRIP1, NUP210L, PPP1CA, PRUNE1, RARG, RRH, SACM1L, SBDS, SOX4, TOMM7, TUBGCP4, VAMP2

Column: NIHMS1554664-supplement-Sup_DataSet_5.xlsx-GO_MS-Unnamed_189
Caption: top of the list by performing an incremental enrichment analysis (Methods, see Supplementary Data 4–**5**)  Supplementary Data 5 Gene ontologies of brain disorder risk genes based on cMAGMA
Genes (29): ABHD17A, CALCB, CD55, CHMP2A, CORO1B, DCAF1, DDN, H1-0, KAT5, KCTD12, MAPKAP1, NCOR1, PLK1, POLR2K, PPP1CB, PPP4C, PTPN12, REN, RHOT1, RMDN3, RPL30, RUNX2, S100A8, SLC26A6, SRC, STAT5A, TSPYL5, UBE2B, UBR4

Column: NIHMS1554664-supplement-Sup_DataSet_5.xlsx-GO_MS-Unnamed_190
Caption: top of the list by performing an incremental enrichment analysis (Methods, see Supplementary Data 4–**5**)  Supplementary Data 5 Gene ontologies of brain disorder risk genes based on cMAGMA
Genes (29): AEN, ARID2, ARL8A, ATG4D, CAMK2D, CDC42EP1, CELF1, ETNK2, GRM8, HTT, IGF2, JUP, MTERF1, MYOCD, NME2, NR4A3, PPM1N, PPP1R1C, PRTN3, RAD23B, RELA, RFX7, RNF6, SIX1, SLC35G1, SUPV3L1, SYT5, TTLL7, WNT1

Column: NIHMS1554664-supplement-Sup_DataSet_5.xlsx-GO_MS-Unnamed_191
Caption: top of the list by performing an incremental enrichment analysis (Methods, see Supplementary Data 4–**5**)  Supplementary Data 5 Gene ontologies of brain disorder risk genes based on cMAGMA
Genes (28): ASPH, ATP5IF1, BMP4, CBX4, CDT1, CPSF7, CREB3L2, DNAJB9, DYNC2LI1, EML4, GRIN1, H2AC25, KDR, LDLR, MDP1, MLH3, MYLK4, NEK9, NPAS4, OSR1, PIN1, PTPRO, RAC2, SMG1, SPTBN2, SRC, TSPYL1, ZNRF2

Column: NIHMS1554664-supplement-Sup_DataSet_5.xlsx-GO_MS-Unnamed_192
Caption: top of the list by performing an incremental enrichment analysis (Methods, see Supplementary Data 4–**5**)  Supplementary Data 5 Gene ontologies of brain disorder risk genes based on cMAGMA
Genes (28): BCL11A, CARM1, CCS, CHMP2A, CHRM4, CNOT11, CWC15, DDIT3, DNLZ, DPP4, FIGLA, FLNC, GDF7, GPR4, HERC2, HMGB1, INPP1, KLF2, LRPPRC, MIS12, MTRFR, MYH15, PPP2R2A, RAD51B, SOX9, TTBK1, TTLL5, YWHAH

Column: NIHMS1554664-supplement-Sup_DataSet_5.xlsx-GO_MS-Unnamed_193
Caption: top of the list by performing an incremental enrichment analysis (Methods, see Supplementary Data 4–**5**)  Supplementary Data 5 Gene ontologies of brain disorder risk genes based on cMAGMA
Genes (28): ARHGAP22, CHMP1A, DUSP1, EAF2, EGFR, GPR35, IGF2BP1, IPO4, MACF1, MAJIN, POU3F2, PPP1R3E, PROP1, PSMA1, RAC2, RERE, RPL15, RUVBL2, S100A10, SAP18, SCRIB, SLIRP, SNCA, TMEM132D, TRIM54, VASP, YIPF2, ZSWIM7

Column: NIHMS1554664-supplement-Sup_DataSet_5.xlsx-GO_MS-Unnamed_194
Caption: top of the list by performing an incremental enrichment analysis (Methods, see Supplementary Data 4–**5**)  Supplementary Data 5 Gene ontologies of brain disorder risk genes based on cMAGMA
Genes (28): BTG2, CHMP1A, CHRM2, DNMT3A, G6PC2, GEMIN6, GRIN2A, GRINA, ING2, KIF11, KLC2, MRPS25, MYO10, MYO1C, NDUFA5, PALLD, PAX1, PDXP, PEX14, PHB2, PTK2B, SLIT2, SMAD2, SMYD3, TLK2, USP6, VIL1, XRCC2

Column: NIHMS1554664-supplement-Sup_DataSet_5.xlsx-GO_MS-Unnamed_195
Caption: top of the list by performing an incremental enrichment analysis (Methods, see Supplementary Data 4–**5**)  Supplementary Data 5 Gene ontologies of brain disorder risk genes based on cMAGMA
Genes (28): AJUBA, ARL3, BCL10, CALR, CARD11, CHEK2, CHTF8, CKAP5, CWC27, EIF2B5, ERCC4, F2R, FARP1, MASTL, MTX2, MUC1, NEDD8, OVOL2, PGAM5, PSKH2, RAB11FIP4, RNF6, RPL8, SIAH3, SYBU, TCF4, TEX14, TOP2A

Column: NIHMS1554664-supplement-Sup_DataSet_5.xlsx-GO_MS-Unnamed_196
Caption: top of the list by performing an incremental enrichment analysis (Methods, see Supplementary Data 4–**5**)  Supplementary Data 5 Gene ontologies of brain disorder risk genes based on cMAGMA
Genes (28): ARC, ARHGAP1, CAMK2G, CBFA2T3, CCDC8, CCR4, CCR8, CNN1, CREG1, DDN, DEAF1, ECSIT, GAS2, H2BC26, IRGM, KIF20B, MYBL1, NT5C1B-RDH14, PTCD3, PTPN12, PTPRK, SFRP2, SOHLH2, SRP19, TBC1D5, TCF15, TNFSF13, TRIM6

Column: NIHMS1554664-supplement-Sup_DataSet_5.xlsx-GO_MS-Unnamed_197
Caption: top of the list by performing an incremental enrichment analysis (Methods, see Supplementary Data 4–**5**)  Supplementary Data 5 Gene ontologies of brain disorder risk genes based on cMAGMA
Genes (27): BCL2L14, BUB1, CDC16, DCAF6, DLL1, DRD1, EIF2S2, F2, GET4, GRID1, H4C16, HNRNPU, MRPL35, NECTIN2, NEDD8-MDP1, NHLH2, PAIP2, PAK1, POR, PPARA, PTPRR, RBSN, RPL26, RPS3, RUVBL1, SHROOM3, SRD5A1

Column: NIHMS1554664-supplement-Sup_DataSet_5.xlsx-GO_MS-Unnamed_198
Caption: top of the list by performing an incremental enrichment analysis (Methods, see Supplementary Data 4–**5**)  Supplementary Data 5 Gene ontologies of brain disorder risk genes based on cMAGMA
Genes (27): ADGRG1, ADRM1, AFDN, ATM, CENPE, CENPW, EIF5A, EML3, GRK1, HYPK, INSR, JUN, MAPK8IP1, MITF, NAPSA, NR1I3, PRMT1, PTK2B, PTPRD, RPL29, RSPO3, SFN, SLC8A1, SMO, SREK1, TMEM64, TOMM40

Column: NIHMS1554664-supplement-Sup_DataSet_5.xlsx-GO_MS-Unnamed_199
Caption: top of the list by performing an incremental enrichment analysis (Methods, see Supplementary Data 4–**5**)  Supplementary Data 5 Gene ontologies of brain disorder risk genes based on cMAGMA
Genes (27): ACTN4, BAIAP2, CCL13, CRY2, CYP2R1, EGFR, ERAL1, FEZ1, GRIN2A, H3C14, HDGF, HOXD13, LATS1, MAGOH, MESP2, NDUFA10, NUP62, PDLIM4, PPP2R5E, PRKDC, SBDS, SRSF12, SYCE1, TAF7, TAOK2, TEX14, TTLL8

Column: NIHMS1554664-supplement-Sup_DataSet_5.xlsx-GO_MS-Unnamed_200
Caption: top of the list by performing an incremental enrichment analysis (Methods, see Supplementary Data 4–**5**)  Supplementary Data 5 Gene ontologies of brain disorder risk genes based on cMAGMA
Genes (25): ALDOA, ARPC1B, CDK5R1, DYRK1A, EIF2AK4, FTMT, GABARAPL1, GATA2, GNRH1, H2BC18, KCTD8, LATS2, LAX1, LHX9, MAPKAPK2, MTBP, MTF1, NCAPH, PINX1, PPP1CC, SIX1, UBASH3B, VDAC1, VPS25, VPS4A

Column: NIHMS1554664-supplement-Sup_DataSet_5.xlsx-GO_MS-Unnamed_201
Caption: top of the list by performing an incremental enrichment analysis (Methods, see Supplementary Data 4–**5**)  Supplementary Data 5 Gene ontologies of brain disorder risk genes based on cMAGMA
Genes (26): ADM, ATG4D, CAV3, CCT5, DAP3, DYNC2I1, EPS8L2, H3C15, HES6, KIF21A, KRT14, LAT, LITAF, MOS, MYOD1, NDFIP1, NEK7, NIPSNAP1, PAK4, PPP4R1, RBBP6, RNF2, RPL9, SON, UBE2D2, ZFPM1

Column: NIHMS1554664-supplement-Sup_DataSet_5.xlsx-GO_MS-Unnamed_202
Caption: top of the list by performing an incremental enrichment analysis (Methods, see Supplementary Data 4–**5**)  Supplementary Data 5 Gene ontologies of brain disorder risk genes based on cMAGMA
Genes (26): AKAP12, ALX1, ARID5B, CELF3, DCUN1D3, DIXDC1, GALR2, GAS2L3, KCND2, KIF18A, KLF2, KREMEN2, LDB3, LIMD1, LTB4R, MUS81, NAP1L4, NES, PAX5, PLEC, PTPRN2, SESN2, SOX15, UHMK1, USP29, ZC3H12A

Column: NIHMS1554664-supplement-Sup_DataSet_5.xlsx-GO_MS-Unnamed_203
Caption: top of the list by performing an incremental enrichment analysis (Methods, see Supplementary Data 4–**5**)  Supplementary Data 5 Gene ontologies of brain disorder risk genes based on cMAGMA
Genes (26): ATP5IF1, CAMK4, CAP1, CDKN2C, CHRM5, CPAP, GJA1, HCLS1, IQGAP1, ITGA1, KHDRBS1, LCK, LIF, MME, NFKBIZ, PARP2, PDXDC1, PIP4P2, PRKCD, SELENOS, STARD3, SWAP70, TCF4, TNKS, U2AF1, UBA52

Column: NIHMS1554664-supplement-Sup_DataSet_5.xlsx-GO_MS-Unnamed_204
Caption: top of the list by performing an incremental enrichment analysis (Methods, see Supplementary Data 4–**5**)  Supplementary Data 5 Gene ontologies of brain disorder risk genes based on cMAGMA
Genes (26): ANKS1B, BCL2L11, CPSF4, CRIPTO, DST, FIGLA, GAMT, GHSR, GTF2H5, HIP1R, IHO1, KATNB1, KGD4, LLGL1, LSM6, MTDH, PKN1, PPM1J, PUF60, RPL27, SLC8A1, SMO, STK32B, UBE2G1, XRCC2, ZNF431

Column: NIHMS1554664-supplement-Sup_DataSet_5.xlsx-GO_MS-Unnamed_205
Caption: top of the list by performing an incremental enrichment analysis (Methods, see Supplementary Data 4–**5**)  Supplementary Data 5 Gene ontologies of brain disorder risk genes based on cMAGMA
Genes (24): ACVR2A, APOE, ASCL2, CCNB1, CELF5, EXOC3, GRIN2A, HOXD1, KIFC3, LRRK1, LYN, MERTK, NDUFA2, NF1, PFKFB2, PPARGC1B, PPFIA1, SHC4, TENT2, TOP6BL, TRIM36, VPS4A, ZEB1, ZGPAT

Column: NIHMS1554664-supplement-Sup_DataSet_5.xlsx-GO_MS-Unnamed_206
Caption: top of the list by performing an incremental enrichment analysis (Methods, see Supplementary Data 4–**5**)  Supplementary Data 5 Gene ontologies of brain disorder risk genes based on cMAGMA
Genes (25): ADAMTS1, BLM, BTBD2, CCR3, CKS2, FXYD1, GABRA5, GJA1, HOXD3, IRAK2, LEMD3, LPIN1, MAP1LC3B, NPAT, OBSCN, PAEP, PAK2, POU3F2, PXYLP1, RPS14, TIMM10B, TMEM204, U2AF1L4, UNC13A, ZNF335

Column: NIHMS1554664-supplement-Sup_DataSet_5.xlsx-GO_MS-Unnamed_207
Caption: top of the list by performing an incremental enrichment analysis (Methods, see Supplementary Data 4–**5**)  Supplementary Data 5 Gene ontologies of brain disorder risk genes based on cMAGMA
Genes (24): ACSL3, ARID5B, ARL8B, BRF1, BTC, CCR4, DRC4, ELANE, ERN2, GDF15, HOXD9, HSPBP1, IMMT, JAKMIP1, MB21D2, PDE2A, PPEF2, PRM2, SRSF2, TNS4, TTN, WNT7A, YWHAZ, ZBTB14

Column: NIHMS1554664-supplement-Sup_DataSet_5.xlsx-GO_MS-Unnamed_208
Caption: top of the list by performing an incremental enrichment analysis (Methods, see Supplementary Data 4–**5**)  Supplementary Data 5 Gene ontologies of brain disorder risk genes based on cMAGMA
Genes (24): AGAP3, BCL2L11, BCR, CCNE2, DRD1, ETS1, FLOT2, HOXD10, MAP3K7CL, NCOR1, NODAL, NTRK1, OLFM1, POU3F1, PPP2R2B, PRKAA1, PRPF18, RAVER1, SCRIB, SEPTIN7, SLC12A4, SORT1, THRB, TOP1

Column: NIHMS1554664-supplement-Sup_DataSet_5.xlsx-GO_MS-Unnamed_209
Caption: top of the list by performing an incremental enrichment analysis (Methods, see Supplementary Data 4–**5**)  Supplementary Data 5 Gene ontologies of brain disorder risk genes based on cMAGMA
Genes (24): ADAM30, ANXA2, APC, BMAL1, CDK20, CETN3, CLUH, CNGA1, DCTN4, E2F8, ERC2, GHRL, HERPUD2, KIF2B, MAFB, METTL3, POU4F2, SDC4, SLC24A3, SNRNP25, SPPL3, TOM1L2, TRIM28, WWOX

Column: NIHMS1554664-supplement-Sup_DataSet_5.xlsx-GO_MS-Unnamed_210
Caption: top of the list by performing an incremental enrichment analysis (Methods, see Supplementary Data 4–**5**)  Supplementary Data 5 Gene ontologies of brain disorder risk genes based on cMAGMA
Genes (23): AP4B1, ATP6V0A2, AURKAIP1, BCL9L, CLTC, CTNNA3, DAD1, DUSP2, LATS1, MAPK13, MMP14, MPRIP, MTOR, NEIL2, PLCG1, POU4F1, RAVER2, RNF122, RPL27A, SCO1, SHISA7, UBQLN1, WIPF3

Column: NIHMS1554664-supplement-Sup_DataSet_5.xlsx-GO_MS-Unnamed_211
Caption: top of the list by performing an incremental enrichment analysis (Methods, see Supplementary Data 4–**5**)  Supplementary Data 5 Gene ontologies of brain disorder risk genes based on cMAGMA
Genes (24): BCAS3, CCNB1, CCSAP, CDKN1A, CHMP6, COX16, CTSL, EBF2, FOXE3, INHBA, KIT, KRAS, NINJ1, PATL1, PHKG2, PKP3, PPP1CB, PRKCSH, PTPDC1, RASA3, RBM15, SHISA6, TADA1, TMEM165

Column: NIHMS1554664-supplement-Sup_DataSet_5.xlsx-GO_MS-Unnamed_212
Caption: top of the list by performing an incremental enrichment analysis (Methods, see Supplementary Data 4–**5**)  Supplementary Data 5 Gene ontologies of brain disorder risk genes based on cMAGMA
Genes (24): ARHGAP32, CCNB2, CDC26, CEBPD, CWC22, EDEM1, ERCC6, JMY, MAP1B, NCK1, PIWIL1, RRAS2, SEPTIN9, SH2D5, SKA1, SS18, TAF1L, TCEA1, TPCN1, TRIM28, USP30, WDR19, YWHAB, YWHAQ

Column: NIHMS1554664-supplement-Sup_DataSet_5.xlsx-GO_MS-Unnamed_213
Caption: top of the list by performing an incremental enrichment analysis (Methods, see Supplementary Data 4–**5**)  Supplementary Data 5 Gene ontologies of brain disorder risk genes based on cMAGMA
Genes (24): ANXA1, AQP1, CEBPA, CNTD1, CSNK1D, DYRK1A, EYA3, FMN2, GRM7, H1-10, HELT, IFT81, LATS1, MED21, NPSR1, NUMB, RARA, RNF138, SMG8, SNX14, SOX9, TIMM17A, U2SURP, WNT9B

Column: NIHMS1554664-supplement-Sup_DataSet_5.xlsx-GO_MS-Unnamed_214
Caption: top of the list by performing an incremental enrichment analysis (Methods, see Supplementary Data 4–**5**)  Supplementary Data 5 Gene ontologies of brain disorder risk genes based on cMAGMA
Genes (24): ASCL4, AVIL, BRAF, CDC25C, CDYL, CLN3, CTSL, DCLK1, HORMAD2, HOXB7, LSM6, MMP19, MRTFB, PPP1R12C, PRKDC, RARA, RPL13, SAXO1, STC1, TBCD, TIMM10, TRPV1, UBQLN1, YWHAQ

Column: NIHMS1554664-supplement-Sup_DataSet_5.xlsx-GO_MS-Unnamed_215
Caption: top of the list by performing an incremental enrichment analysis (Methods, see Supplementary Data 4–**5**)  Supplementary Data 5 Gene ontologies of brain disorder risk genes based on cMAGMA
Genes (22): AGTPBP1, CHRNG, CRB1, FZD9, GTF2F2, HASPIN, HNRNPU, HOXB13, INPP5K, KIF5A, MICAL1, PINK1, POLR2G, PPP1R15B, SACK1C, SHTN1, SNX14, SPART, TNFAIP6, TPGS1, TRA2A, USP30

Column: NIHMS1554664-supplement-Sup_DataSet_5.xlsx-GO_MS-Unnamed_216
Caption: top of the list by performing an incremental enrichment analysis (Methods, see Supplementary Data 4–**5**)  Supplementary Data 5 Gene ontologies of brain disorder risk genes based on cMAGMA
Genes (22): BCL10, CEP250, COL13A1, CTCFL, DSC2, FBXO21, JAZF1, KLHL10, LAMC1, MAP3K7, NASP, PINK1, POSTN, PSKH1, RPL14, RPSA, RYR1, SH2B1, SKOR1, SLU7, USP30, WHAMM

Column: NIHMS1554664-supplement-Sup_DataSet_5.xlsx-GO_MS-Unnamed_217
Caption: top of the list by performing an incremental enrichment analysis (Methods, see Supplementary Data 4–**5**)  Supplementary Data 5 Gene ontologies of brain disorder risk genes based on cMAGMA
Genes (22): APC, CD55, CD63, GDNF, HRK, KIF2C, LARGE1, MMS19, MRPL44, MYO18B, OS9, PKN3, PLCD3, PRMT1, PTPRT, RNF114, RNF212, SIPA1L1, SYNJ1, TIAM1, TRRAP, USP49

Column: NIHMS1554664-supplement-Sup_DataSet_5.xlsx-GO_MS-Unnamed_218
Caption: top of the list by performing an incremental enrichment analysis (Methods, see Supplementary Data 4–**5**)  Supplementary Data 5 Gene ontologies of brain disorder risk genes based on cMAGMA
Genes (22): AFG1L, ANXA1, ANXA6, AXIN2, BRSK1, CALM3, CCNF, CEP170, DNM3, GSC, LTV1, MCMDC2, MDM2, MRPS9, MYO1E, PPARGC1B, PSIP1, PTPN1, TCP11, TSKS, UNC79, XRCC6

Column: NIHMS1554664-supplement-Sup_DataSet_5.xlsx-GO_MS-Unnamed_219
Caption: top of the list by performing an incremental enrichment analysis (Methods, see Supplementary Data 4–**5**)  Supplementary Data 5 Gene ontologies of brain disorder risk genes based on cMAGMA
Genes (21): BECN1, CCNB1, CD164, CD28, CIDEB, DLGAP2, EML4, HNRNPK, HTT, MEA1, MED7, MX1, RRP1B, SRC, TAOK1, TCF4, TES, UPF3A, USP37, VILL, WNT4

Column: NIHMS1554664-supplement-Sup_DataSet_5.xlsx-GO_MS-Unnamed_220
Caption: top of the list by performing an incremental enrichment analysis (Methods, see Supplementary Data 4–**5**)  Supplementary Data 5 Gene ontologies of brain disorder risk genes based on cMAGMA
Genes (22): AHI1, ARC, C14orf39, CALM2, CKAP2, DNAJB2, DPYSL5, ELANE, EREG, FCRL3, KIDINS220, LRP4, NMT1, PCF11, RAB11FIP5, RBM15, SND1, SQSTM1, TLE1, TRAP1, UBB, USP16

Column: NIHMS1554664-supplement-Sup_DataSet_5.xlsx-GO_MS-Unnamed_221
Caption: top of the list by performing an incremental enrichment analysis (Methods, see Supplementary Data 4–**5**)  Supplementary Data 5 Gene ontologies of brain disorder risk genes based on cMAGMA
Genes (22): BBS2, DMBX1, DYNC1I1, DYNC1LI1, FLNB, FZD5, LCP1, LPAR1, LRRTM3, MYCN, NDUFB5, PPP1R16A, PRPF18, PYM1, RPS6KA4, RRS1, SFR1, SPTAN1, TMBIM1, TRAF2, USP44, WDR36

Column: NIHMS1554664-supplement-Sup_DataSet_5.xlsx-GO_MS-Unnamed_222
Caption: top of the list by performing an incremental enrichment analysis (Methods, see Supplementary Data 4–**5**)  Supplementary Data 5 Gene ontologies of brain disorder risk genes based on cMAGMA
Genes (22): ANXA1, CALCOCO2, CALR, DSC3, EOMES, LMO7, LSM3, NALF1, NRG1, NUDT21, PIN1, PIWIL1, PJA2, PLPP3, PRKAA2, RPS26, SRPRB, STARD9, TAF13, TGFBRAP1, VPS36, YME1L1

Column: NIHMS1554664-supplement-Sup_DataSet_5.xlsx-GO_MS-Unnamed_223
Caption: top of the list by performing an incremental enrichment analysis (Methods, see Supplementary Data 4–**5**)  Supplementary Data 5 Gene ontologies of brain disorder risk genes based on cMAGMA
Genes (22): ALPL, BMP4, CPEB1, CTNND1, DMAC1, ECPAS, EPHA7, GPR20, HNF1A, LCP1, MEIOC, MRPL47, NICN1, RPS9, SCYL2, SKI, SNRPD1, TCF23, TEAD4, TICAM1, TPPP3, TSSK3

Column: NIHMS1554664-supplement-Sup_DataSet_5.xlsx-GO_MS-Unnamed_224
Caption: top of the list by performing an incremental enrichment analysis (Methods, see Supplementary Data 4–**5**)  Supplementary Data 5 Gene ontologies of brain disorder risk genes based on cMAGMA
Genes (22): APPL2, BPNT1, CGA, CRHBP, CTBP1, EXOSC1, FTCD, GRID2IP, MAPK15, MAPKAPK2, MGARP, MRPL50, NCOA6, RBFOX3, SENP2, SNX2, SOX9, TBX3, TNS3, TUBA4A, USP20, VMA12

Column: NIHMS1554664-supplement-Sup_DataSet_5.xlsx-GO_MS-Unnamed_225
Caption: top of the list by performing an incremental enrichment analysis (Methods, see Supplementary Data 4–**5**)  Supplementary Data 5 Gene ontologies of brain disorder risk genes based on cMAGMA
Genes (22): ACP6, AKIRIN2, ATF4, BOD1, CDK4, CFAP157, DERL1, ERCC3, EXOSC10, GPR3, GRIN2B, LYN, MAFB, MYC, NDUFAF1, PANK2, PITX2, PPME1, RAC1, RRP1B, SRRM2, VPS36

Column: NIHMS1554664-supplement-Sup_DataSet_5.xlsx-GO_MS-Unnamed_226
Caption: top of the list by performing an incremental enrichment analysis (Methods, see Supplementary Data 4–**5**)  Supplementary Data 5 Gene ontologies of brain disorder risk genes based on cMAGMA
Genes (21): ACVR1B, AIRE, ALPG, BRSK1, CIB2, DOCK4, DYNLT1, E2F4, GRIN2B, HEY2, HIPK1, IL33, ITM2B, MKKS, MRPL15, NIPBL, PI4KA, PNPT1, POLR2G, RPS21, TDRKH

Column: NIHMS1554664-supplement-Sup_DataSet_5.xlsx-GO_MS-Unnamed_227
Caption: top of the list by performing an incremental enrichment analysis (Methods, see Supplementary Data 4–**5**)  Supplementary Data 5 Gene ontologies of brain disorder risk genes based on cMAGMA
Genes (20): ALPI, CCT6A, DNA2, GYPC, HEY2, MMP7, ONECUT3, PLAA, PRKRIP1, PRMT2, RAC1, RAD51B, RHOBTB3, RPS7, SF1, STK36, TAOK1, TBC1D20, TEC, TWF2

Column: NIHMS1554664-supplement-Sup_DataSet_5.xlsx-GO_MS-Unnamed_228
Caption: top of the list by performing an incremental enrichment analysis (Methods, see Supplementary Data 4–**5**)  Supplementary Data 5 Gene ontologies of brain disorder risk genes based on cMAGMA
Genes (20): ABHD17C, ATP1A1, CCNT1, CDC40, CEP97, COX17, EEF1G, EMX1, MCM8, MED27, MMP20, MXD3, NEK10, NIBAN2, PAIP1, RACGAP1, RNF38, SEMA4F, TLR3, TRIM55

Column: NIHMS1554664-supplement-Sup_DataSet_5.xlsx-GO_MS-Unnamed_229
Caption: top of the list by performing an incremental enrichment analysis (Methods, see Supplementary Data 4–**5**)  Supplementary Data 5 Gene ontologies of brain disorder risk genes based on cMAGMA
Genes (18): ADORA1, ARPC5L, CDKN2D, CSDC2, CSF2, EGLN1, EIF2S2, EMX1, GABARAPL1, GH2, KIF26B, NUAK2, PLCB1, PMF1, RDX, RNF144B, SNRNP48, SYBU

Column: NIHMS1554664-supplement-Sup_DataSet_5.xlsx-GO_MS-Unnamed_230
Caption: top of the list by performing an incremental enrichment analysis (Methods, see Supplementary Data 4–**5**)  Supplementary Data 5 Gene ontologies of brain disorder risk genes based on cMAGMA
Genes (19): ADCY4, ARRB1, CEP57L1, CHRND, CSH1, DCP2, EIF4E2, GDF9, HAUS6, HSPA2, MMP13, NDUFA9, PRKCI, PTPN13, S100A9, TLN1, TONSL, USP39, ZGLP1

Column: NIHMS1554664-supplement-Sup_DataSet_5.xlsx-GO_MS-Unnamed_231
Caption: top of the list by performing an incremental enrichment analysis (Methods, see Supplementary Data 4–**5**)  Supplementary Data 5 Gene ontologies of brain disorder risk genes based on cMAGMA
Genes (19): ADAM10, CHEK2, CITED2, CLASP2, DCLK3, EML3, FOXH1, GTF2A1L, HNRNPH1, PCDH8, PEX5, PPM1K, RNF121, RPL38, SDCBP, SHC2, SPRY2, TSPAN8, VPS45

Column: NIHMS1554664-supplement-Sup_DataSet_5.xlsx-GO_MS-Unnamed_232
Caption: top of the list by performing an incremental enrichment analysis (Methods, see Supplementary Data 4–**5**)  Supplementary Data 5 Gene ontologies of brain disorder risk genes based on cMAGMA
Genes (19): BCL2A1, CAMKV, CCM2, CD2BP2, CEBPA, HEY1, INCENP, KIF15, KNTC1, MAML1, MTMR14, MYD88, OR7C1, RNASEH2B, SDCBP, SPTBN5, STAM, TNNI3, TRIM29

Column: NIHMS1554664-supplement-Sup_DataSet_5.xlsx-GO_MS-Unnamed_233
Caption: top of the list by performing an incremental enrichment analysis (Methods, see Supplementary Data 4–**5**)  Supplementary Data 5 Gene ontologies of brain disorder risk genes based on cMAGMA
Genes (19): CCM2, CDC25A, DNASE2B, FBXO11, FEZ1, GAL3ST1, GATA4, HOXA10, HSF1, KCNA5, LMTK2, MAP9, PIF1, RDX, RPL4, SHH, SNUPN, SRSF2, TLR4

Column: NIHMS1554664-supplement-Sup_DataSet_5.xlsx-GO_MS-Unnamed_234
Caption: top of the list by performing an incremental enrichment analysis (Methods, see Supplementary Data 4–**5**)  Supplementary Data 5 Gene ontologies of brain disorder risk genes based on cMAGMA
Genes (19): ANGEL2, CCDC136, CCT5, CTSB, DUSP7, HECW2, HLX, HNRNPF, KIF23, KIF6, PHKG1, POLG, PRKCSH, PRKDC, PSMD13, RABEPK, SRSF1, TRIM54, ZNF653

Column: NIHMS1554664-supplement-Sup_DataSet_5.xlsx-GO_MS-Unnamed_235
Caption: top of the list by performing an incremental enrichment analysis (Methods, see Supplementary Data 4–**5**)  Supplementary Data 5 Gene ontologies of brain disorder risk genes based on cMAGMA
Genes (18): CDK5, HERC2, HNRNPA3, ITGA11, KIF13A, LATS1, MYBL1, NEK7, NOS3, PPM1M, RPL15, SKIL, SPMIP6, TAF6L, TMOD3, UQCRC2, USP8, XPA

Column: NIHMS1554664-supplement-Sup_DataSet_5.xlsx-GO_MS-Unnamed_236
Caption: top of the list by performing an incremental enrichment analysis (Methods, see Supplementary Data 4–**5**)  Supplementary Data 5 Gene ontologies of brain disorder risk genes based on cMAGMA
Genes (18): BBS7, BICD1, CCN3, ELL3, FASTK, GABARAPL1, GMEB1, IL10, KIAA0319, KIF18B, KIF27, LSM3, NFATC1, NOL3, PDE12, PRKACG, RPLP1, UBLCP1
